Gene lists read by software from the paper's tables and supplementary files (Rummagene). Names were converted to human gene symbols, whatever the organism studied; row order is not kept.

Genes (5): BAX BTG2 CDK2 GAPDH TP53
Column: 12967_2024_Article_5288.nxml-Table_1-Gene

Paper: PMC11134754
